Gene lists read by software from the paper's tables and supplementary files (Rummagene). Names were converted to human gene symbols, whatever the organism studied; row order is not kept.

Genes (2294): A1BG, A2M, A2ML1, AADACL2, ABCA12, ABCA13, ABCA2, ABCA3, ABI3BP, ACAN, ACKR1, ACKR2, ACKR4, ACKR5, ACP2, ACP5, ACP6, ACRBP, ACTN1, ACTN2, ACTN4, ACVR1C, ADA2, ADAM23, ADAM28, ADAM32, ADAMDEC1, ADAMTS10, ADAMTS12, ADAMTS13, ADAMTS14, ADAMTS15, ADAMTS16, ADAMTS17, ADAMTS18, ADAMTS19, ADAMTS2, ADAMTS20, ADAMTS3, ADAMTS6, ADAMTS7, ADAMTS8, ADAMTS9, ADAMTSL1, ADAMTSL3, ADAMTSL4, ADCYAP1, ADGRE2, ADGRE3, ADGRG1, ADGRG3, ADGRL1, ADIPOQ, ADM, ADM2, AEBP1, AFM, AGA, AGER, AGGF1, AGR2, AGR3, AGRN, AGRP, AGT, AHSG, AIMP1, ALCAM, ALDH16A1, ALDH1L1, ALDH1L2, ALDH3B1, ALDOA, ALOX12B, ALOX15B, ALOXE3, ALPP, AMBN, AMBP, AMELX, AMELY, AMH, AMHR2, AMOT, AMTN, ANG, ANGPT4, ANGPTL1, ANGPTL2, ANGPTL3, ANGPTL4, ANGPTL6, ANGPTL7, ANOS1, ANTXR2, ANXA1, ANXA2, AOAH, APCS, APLN, APLP1, APOA1, APOA2, APOA4, APOA5, APOC1, APOC2, APOC3, APOD, APOE, APOF, APOH, APOL1, APOM, APOO, AQP1, AQP4, ARSG, ARSI, ART1, ART4, ARTN, ASGR1, ASIC2, ASIC5, ASIP, ASPN, ATG4C, ATP1B1, ATP1B2, ATP1B3, ATP2A1, ATP2A2, ATP2A3, ATP2B2, ATP2B3, ATP2B4, ATP2C1, ATP2C2, ATP6AP2, ATRAID, ATRN, AVP, AZGP1, AZU1, B2M, B4GALT1, BAMBI, BCAM, BCAN, BDNF, BGLAP, BGN, BICD1, BMP10, BMP15, BMP2, BMP3, BMP5, BMP6, BMP7, BMP8A, BMP8B, BMPER, BOC, BOLA1, BOLA3, BPHL, BPI, BPIFA1, BPIFA2, BPIFB1, BPIFB2, BPIFB3, BPIFB4, BPIFB6, BPIFC, BPNT1, BRPF3, BSPH1, BST1, BST2, BTC, BTD, BTLA, BTN1A1, BTN3A1, BTN3A2, BTN3A3, BTNL8, BUB1, BUB1B, C16orf89, C1QA, C1QB, C1QC, C1QL1, C1QL2, C1QTNF5, C1QTNF6, C1QTNF8, C1QTNF9, C1QTNF9B, C1RL, C2, C3, C4A, C4B, C4BPA, C4BPB, C5AR2, C6, C6orf120, C6orf15, C7, C8A, C8B, C8G, C9, CA10, CA11, CA8, CACNA1E, CACNA2D3, CACNA2D4, CACNB1, CACNB2, CACNB3, CACNB4, CACNG1, CACNG2, CACNG3, CACNG4, CACNG5, CACNG6, CACNG7, CACNG8, CADM3, CALCB, CALR, CALU, CAMKV, CAMP, CAPZA1, CAPZA2, CARTPT, CASQ2, CATSPER1, CATSPER2, CATSPER3, CATSPER4, CBLN1, CBLN3, CBLN4, CCDC3, CCDC80, CCK, CCL1, CCL13, CCL14, CCL16, CCL17, CCL18, CCL19, CCL20, CCL21, CCL22, CCL23, CCL24, CCL25, CCL26, CCL27, CCL28, CCL3, CCL3L1, CCL3L3, CCL4, CCL4L1, CCL4L2, CCL7, CCL8, CCN1, CCN4, CCN5, CCN6, CCR10, CCR7, CCRL2, CD101, CD109, CD151, CD160, CD163, CD163L1, CD164, CD164L2, CD177, CD180, CD1A, CD1B, CD1C, CD1D, CD1E, CD200R1, CD207, CD209, CD226, CD244, CD247, CD27, CD300A, CD300C, CD300E, CD300LB, CD300LD, CD300LF, CD300LG, CD302, CD320, CD34, CD36, CD3D, CD3G, CD46, CD47, CD48, CD53, CD58, CD59, CD5L, CD63, CD68, CD69, CD7, CD72, CD79A, CD81, CD82, CD83, CD84, CD8A, CD8B, CD9, CD93, CD96, CD99, CDCP1, CDH1, CDH13, CDH5, CDK10, CDK12, CDK20, CDKL4, CDNF, CEACAM1, CEACAM16, CEACAM7, CEACAM8, CELA2A, CELA2B, CELSR1, CELSR2, CELSR3, CER1, CES3, CES4A, CES5A, CFB, CFC1, CFH, CFHR1, CFHR2, CFHR3, CFHR4, CFHR5, CFI, CFP, CGA, CGB2, CGB5, CGB7, CGB8, CGREF1, CHAD, CHADL, CHGA, CHGB, CHI3L1, CHI3L2, CHID1, CHIT1, CHL1, CHRD, CHRDL1, CHRDL2, CHRFAM7A, CHRNA10, CHRNA9, CHSY1, CILP, CILP2, CKLF, CLCF1, CLCN3, CLCN4, CLCN5, CLCNKA, CLCNKB, CLEC10A, CLEC11A, CLEC14A, CLEC3A, CLEC3B, CLEC4C, CLEC4M, CLPS, CLPSL2, CLSTN1, CLU, CLUL1, CMKLR2, CNDP1, CNGA1, CNGA2, CNGA3, CNGA4, CNGB1, CNGB3, CNMD, CNP, CNTF, CNTFR, CNTN1, CNTN2, CNTN4, CNTNAP3, COCH, COL10A1, COL11A1, COL11A2, COL12A1, COL13A1, COL14A1, COL15A1, COL16A1, COL17A1, COL18A1, COL19A1, COL1A1, COL1A2, COL20A1, COL21A1, COL22A1, COL23A1, COL24A1, COL25A1, COL26A1, COL27A1, COL28A1, COL2A1, COL3A1, COL4A1, COL4A2, COL4A3, COL4A4, COL4A5, COL4A6, COL5A1, COL5A2, COL5A3, COL6A1, COL6A2, COL6A3, COL6A5, COL6A6, COL7A1, COL8A1, COL8A2, COL9A1, COL9A2, COL9A3, COLEC10, COLQ, COMP, COPA, CORIN, CORT, CP, CPA2, CPA4, CPA5, CPA6, CPAMD8, CPE, CPN2, CPQ, CPXM1, CPXM2, CPZ, CR1, CR1L, CR2, CRB1, CRB2, CREG1, CREG2, CRELD2, CRH, CRHBP, CRHR2, CRIM1, CRISP1, CRISP2, CRISP3, CRISPLD2, CRLF1, CRP, CRTAC1, CRTAM, CRTAP, CRY2, CSF2RB, CSF3, CSH1, CSH2, CSHL1, CSN1S1, CSN2, CSN3, CSPG4, CSPG5, CST1, CST2, CST3, CST4, CST5, CST6, CST7, CST8, CST9, CST9L, CTBS, CTF1, CTHRC1, CTRB2, CTRL, CTSW, CX3CL1, CXADR, CXCL1, CXCL11, CXCL12, CXCL13, CXCL14, CXCL16, CXCL17, CXCL2, CXCL3, CXCL5, CXCL6, CXCL9, CXCR6, CYB5D2, CYP21A2, CYP26B1, CYP2U1, CYP2W1, CYP4A22, CYP4F22, CYP4V2, CYP4X1, CYSLTR2, CYTL1, DAG1, DAND5, DCD, DCN, DCT, DDOST, DEAF1, DEFA1, DEFA1B, DEFA3, DEFA4, DEFA5, DEFA6, DEFB1, DEFB103A, DEFB103B, DEFB104A, DEFB104B, DEFB105A, DEFB105B, DEFB106A, DEFB106B, DEFB107A, DEFB107B, DEFB108B, DEFB110, DEFB112, DEFB113, DEFB114, DEFB115, DEFB116, DEFB118, DEFB126, DEFB127, DEFB4A, DERL1, DGCR6, DHH, DIO3, DKK2, DKK3, DKK4, DKKL1, DLD, DMBT1, DMKN, DMP1, DNAJB11, DNASE1, DNASE1L3, DPEP3, DPP10, DPP6, DPT, DRAXIN, DSCAM, DSPP, DST, EBI3, ECM1, ECM2, ECRG4, EDA, EDAR, EDDM3A, EDEM2, EDIL3, EDN1, EDN2, EDN3, EFEMP1, EFEMP2, EFNA1, EFNA4, EFNA5, EFNB1, EFNB3, EFTUD2, EGF, EGFL6, EGFL8, EGFLAM, ELN, ELSPBP1, EMC10, EMID1, EMILIN1, EMILIN2, EMILIN3, ENAM, ENC1, ENDOU, ENHO, ENOX1, ENOX2, ENPP1, ENPP3, ENPP5, ENPP6, ENPP7, ENTPD1, ENTPD6, EPDR1, EPGN, EPO, EPX, EPYC, ERAP1, ERBIN, ERN2, ERO1A, ERP29, ERP44, ESAM, ESM1, ETNPPL, EVI2B, EXTL2, EYS, F11R, F12, F13B, F2RL2, F2RL3, FAM20A, FAM20C, FAM3B, FAM3C, FAS, FASLG, FAT1, FAT3, FAT4, FBLN1, FBLN2, FBLN5, FBLN7, FBN1, FBN2, FBN3, FCAMR, FCAR, FCER1A, FCGBP, FCGR2A, FCGR2C, FCGR3A, FCGR3B, FCGRT, FCN1, FCN2, FCN3, FCRL1, FCRL2, FCRL3, FCRL4, FCRL5, FCRL6, FCRLA, FDCSP, FFAR3, FGF10, FGF12, FGF17, FGF19, FGF20, FGF21, FGF22, FGF23, FGF3, FGF5, FGF6, FGF7, FGF8, FGF9, FGFBP1, FGFBP2, FGFBP3, FGFRL1, FGL1, FGL2, FIBIN, FJX1, FKBP10, FKBP11, FKBP14, FKBP15, FKBP3, FKBP6, FKBP7, FKBP8, FKBP9, FKRP, FKTN, FLNA, FLRT1, FLRT2, FLT3LG, FMOD, FNDC5, FOLR2, FOLR3, FPR3, FREM1, FREM3, FRZB, FSHB, FST, FSTL1, FSTL3, FSTL4, FSTL5, FURIN, FXYD2, FZD10, FZD3, FZD4, FZD9, GABRD, GABRE, GABRP, GABRQ, GABRR3, GAL, GALC, GALNS, GALNT1, GALNT2, GALP, GALR1, GALR2, GAN, GANC, GAS6, GAST, GCG, GDF1, GDF10, GDF11, GDF15, GDF2, GDF3, GDF5, GDF6, GDF7, GDF9, GDNF, GFM1, GFM2, GFOD2, GFRA3, GFRA4, GGT1, GGT5, GGT6, GGT7, GGTLC1, GGTLC2, GGTLC3, GH1, GH2, GHRH, GIP, GJB1, GKN1, GKN2, GLIPR1L1, GLRB, GNAS, GNLY, GNPTG, GNRH1, GNRH2, GNS, GP1BA, GP1BB, GP2, GP5, GP9, GPC1, GPC2, GPC4, GPC5, GPC6, GPHA2, GPI, GPIHBP1, GPLD1, GPM6A, GPR101, GPR12, GPR132, GPR135, GPR139, GPR141, GPR146, GPR148, GPR149, GPR15, GPR150, GPR151, GPR152, GPR153, GPR160, GPR161, GPR162, GPR171, GPR173, GPR174, GPR176, GPR18, GPR183, GPR19, GPR20, GPR21, GPR22, GPR25, GPR26, GPR27, GPR3, GPR31, GPR32, GPR33, GPR34, GPR37, GPR37L1, GPR39, GPR4, GPR42, GPR45, GPR52, GPR6, GPR61, GPR62, GPR63, GPR65, GPR68, GPR75, GPR78, GPR82, GPR83, GPR84, GPR85, GPR87, GPR88, GPRC6A, GPX5, GREM1, GREM2, GRID1, GRID2, GRK3, GRK6, GRN, GRP, GRPR, GSN, GUCA2A, GUCA2B, GUCY1A2, GUCY2D, GUCY2F, GUSB, GYPA, GYPB, GYPC, GYPE, GZMA, GZMH, GZMK, GZMM, H3-3A, H3-3B, H3C1, H3C10, H3C11, H3C12, H3C13, H3C14, H3C15, H3C2, H3C4, H3C6, H4C1, H4C11, H4C12, H4C13, H4C14, H4C15, H4C16, H4C2, H4C3, H4C4, H4C5, H4C6, H4C8, H4C9, H6PD, HABP2, HABP4, HAPLN1, HAPLN2, HAPLN3, HAPLN4, HAS3, HCAR1, HCN2, HCN3, HCRT, HDGF, HEBP1, HEPH, HEPHL1, HEXA, HFE, HGFAC, HHIP, HILPDA, HLA-B, HLA-C, HLA-DOB, HLA-DPA1, HLA-DPB1, HLA-DQA2, HLA-G, HMCN1, HMGB1, HMGB2, HMMR, HMOX1, HNF4G, HP, HPSE2, HPX, HRC, HRG, HS3ST1, HSD3B7, HSPD1, HSPG2, HSPH1, HTN1, HTN3, HTRA1, HTRA3, HTRA4, HYAL1, HYAL2, HYAL3, HYOU1, IBSP, ICAM2, ICAM4, IFI30, IFIT1, IFITM1, IFNA14, IFNA16, IFNA17, IFNA21, IFNB1, IFNK, IFNL1, IFNL2, IFNL3, IFNW1, IGF2R, IGFALS, IGFBP7, IGFBPL1, IGFL1, IGFL3, IGIP, IGLL1, IGLL5, IGSF11, IGSF8, IHH, IK, IL10RA, IL10RB, IL11, IL12A, IL12RB2, IL13RA1, IL13RA2, IL15RA, IL16, IL17B, IL17C, IL17D, IL17RB, IL17RC, IL17RE, IL18BP, IL18R1, IL18RAP, IL19, IL1RAP, IL1RAPL1, IL1RAPL2, IL1RN, IL20, IL20RA, IL20RB, IL21, IL21R, IL22RA2, IL24, IL25, IL26, IL27, IL2RG, IL3, IL31, IL31RA, IL32, IL33, IL33R, IL34, IL36B, IL36G, IL36R, IL36RN, IL37, IL38, IL40, IL4I1, IL7, IL7R, IL9R, ILK, IMPG1, IMPG2, INHA, INHBB, INHBC, INHBE, INS, INS-IGF2, INSL3, INSL4, INSL5, INSL6, IRAK2, ISG15, ISLR2, ITGA1, ITGA10, ITGA11, ITGA3, ITGA6, ITGA7, ITGA8, ITGA9, ITGAD, ITGAM, ITGAX, ITGB4, ITGB8, ITIH1, ITIH2, ITIH3, ITIH4, ITIH5, ITIH6, ITLN1, ITM2B, ITPR1, ITPR2, ITPR3, IVNS1ABP, JAG1, JAM2, JAM3, JAML, JCHAIN, JMJD7-PLA2G4B, KALRN, KAZALD1, KBTBD11, KBTBD12, KBTBD2, KBTBD6, KBTBD7, KBTBD8, KCNA1, KCNA10, KCNA2, KCNA4, KCNA6, KCNA7, KCNB1, KCNC1, KCNC2, KCNC3, KCNC4, KCND1, KCND2, KCND3, KCNF1, KCNG1, KCNG2, KCNG3, KCNG4, KCNH1, KCNH3, KCNH4, KCNH5, KCNH8, KCNJ10, KCNJ13, KCNJ14, KCNJ15, KCNJ16, KCNJ3, KCNJ4, KCNJ5, KCNJ6, KCNK1, KCNK12, KCNK13, KCNK15, KCNK16, KCNK17, KCNK4, KCNK5, KCNK6, KCNK7, KCNS1, KCNS2, KCNS3, KCNT1, KCNT2, KCNU1, KCNV1, KCNV2, KDM1B, KDSR, KEL, KERA, KIR2DS4, KIR3DL1, KIR3DL2, KIR3DL3, KIRREL2, KISS1, KITLG, KL, KLHL1, KLHL10, KLHL12, KLHL13, KLHL15, KLHL17, KLHL18, KLHL2, KLHL20, KLHL21, KLHL22, KLHL23, KLHL24, KLHL25, KLHL26, KLHL27, KLHL28, KLHL29, KLHL3, KLHL30, KLHL32, KLHL33, KLHL35, KLHL36, KLHL38, KLHL4, KLHL40, KLHL5, KLHL6, KLHL7, KLHL8, KLHL9, KLK10, KLK11, KLK12, KLK13, KLK14, KLK15, KLK2, KLK4, KLK5, KLK6, KLK7, KLK8, KLK9, KLRB1, KLRC1, KLRC2, KLRD1, KLRK1, KNG1, KRTDAP, KSR1, KSR2, L1CAM, LACRT, LAD1, LAG3, LAIR1, LAIR2, LALBA, LAMP1, LAMP2, LAMP3, LBP, LCAT, LCN1, LCN2, LCN8, LCN9, LCT, LCTL, LEAP2, LECT2, LEFTY1, LEFTY2, LEP, LEPR, LGALS1, LGALS3, LGALS3BP, LGALS7, LGALS7B, LGALS8, LGALS9, LGI1, LGMN, LGR4, LGR5, LGR6, LHB, LIF, LIFR, LILRA1, LILRA2, LILRA3, LILRA4, LILRA5, LILRA6, LILRB1, LILRB2, LILRB4, LILRB5, LINGO2, LIPC, LIPH, LIPI, LMAN1, LMCD1, LMTK1, LMTK2, LMTK3, LOC102724197, LOX, LOXL1, LOXL2, LOXL3, LPA, LPAR4, LPAR6, LPO, LRG1, LRIG3, LRIT2, LRP1, LRP8, LRPAP1, LRRC17, LRRC26, LRRC4, LRRC4B, LRRC4C, LRRC55, LRRK1, LRRN1, LRRN3, LRRTM3, LRTOMT, LTBP1, LTBP2, LTBP3, LTBP4, LTF, LUM, LY6D, LY6K, LY75, LY86, LY9, LY96, LYG1, LYG2, LYPD5, LYPD6, LYZ, LYZL1, LYZL2, LYZL4, LYZL6, M6PR, MAMDC2, MANF, MAPK4, MAS1, MAS1L, MASP1, MASP2, MAST2, MAST3, MAST4, MASTL, MATN1, MATN2, MATN3, MATN4, MBL2, MCOLN1, MCOLN2, MDK, MELTF, MEP1A, MEP1B, MEPE, METRN, MFAP1, MFAP2, MFAP4, MFAP5, MFGE8, MFNG, MGAT4A, MGP, MIA, MINPP1, MIP, MLKL, MLN, MMEL1, MMP11, MMP19, MMP21, MMP24, MMP28, MMRN1, MMRN2, MOK, MOS, MPIG6B, MPZ, MPZL3, MR1, MRC1, MRC2, MRGPRD, MRGPRE, MRGPRF, MRGPRG, MRGPRX2, MRGPRX3, MRGPRX4, MSMB, MSMP, MSR1, MST1, MTCL2, MUC13, MUC15, MUC17, MUC2, MUC3A, MUC4, MUC5B, MUC6, MUC7, MUCL1, MYDGF, MYOC, NAGA, NAGLU, NAPSA, NAXE, NBL1, NCAN, NCR1, NCR2, NCR3, NDFIP1, NDNF, NDP, NECTIN1, NECTIN2, NECTIN3, NEGR1, NEK10, NEK8, NELL1, NELL2, NENF, NETO2, NEU1, NID1, NID2, NLGN1, NLGN2, NLGN3, NLGN4X, NLGN4Y, NMB, NMS, NMU, NMUR1, NMUR2, NODAL, NOG, NOTCH2, NOTCH3, NOTCH4, NOTUM, NPB, NPBWR2, NPFF, NPNT, NPPB, NPPC, NPR2, NPS, NPTN, NPTX2, NPVF, NPW, NPY, NPY4R, NR0B1, NR0B2, NR2C1, NR2E1, NR2F1, NR2F2, NR2F6, NR4A3, NR5A2, NR6A1, NRBP1, NRG1, NRG2, NRG3, NRG4, NRK, NRTN, NRXN1, NRXN2, NRXN3, NSDHL, NTF3, NTM, NTN1, NTN3, NTN4, NTNG1, NTS, NTSR2, NUCB1, NUCB2, NUP210, NUP62, NXPE1, NXPH3, NYX, OAS1, OBP2A, OBP2B, OBSCN, OC90, OCLN, ODAM, OGN, OLFM2, OLFM3, OLFM4, OLFML1, OLFML2A, OLFML2B, OLFML3, OLR1, OMD, OMG, OPCML, OPN1LW, OPN1MW, OPN1MW2, OPN1SW, OPN3, OPN4, OPN5, OPRPN, OPTC, OR10A5, OR10K2, OR10P1, OR11A1, OR13J1, OR14J1, OR1A1, OR1C1, OR1D2, OR1J1, OR1J2, OR1L8, OR1M1, OR2B11, OR2H1, OR2H2, OR2T10, OR2T29, OR2T3, OR2T34, OR2T5, OR2V2, OR4A16, OR4C16, OR4D1, OR4D9, OR4F17, OR4F5, OR4K15, OR4K17, OR4K5, OR51C1, OR51E1, OR51E2, OR52B2, OR52M1, OR5AS1, OR7G1, OR7G2, OR8B12, OR8H3, ORM1, ORM2, OSM, OSTN, OTOA, OTOG, OTOL1, OTOP1, OTOR, OTOS, OVCH1, OVCH2, OVGP1, OXGR1, OXT, P2RX5, P2RX6, P2RY10, P2RY13, P2RY14, P2RY4, P2RY8, P3H1, P4HA1, PAEP, PAMR1, PAPPA, PAPPA2, PARM1, PATE2, PATE4, PCDH15, PCDHA2, PCDHB10, PCOLCE, PCOLCE2, PCSK1, PCSK1N, PCSK2, PCSK5, PCSK6, PCSK7, PCYOX1, PCYOX1L, PDE6B, PDE6D, PDE6G, PDE6H, PDGFA, PDGFB, PDGFC, PDGFD, PDGFRL, PDIA3, PDIA6, PDIK1L, PDYN, PDZD2, PEAK1, PEBP4, PENK, PF4, PF4V1, PGC, PGLYRP1, PGLYRP2, PGLYRP3, PGLYRP4, PI15, PI16, PI3, PIGK, PIGR, PIGT, PIK3IP1, PIK3R4, PINK1, PIP, PKD2L2, PKHD1, PKN3, PLA2G12A, PLA2G12B, PLA2G15, PLA2G3, PLA2R1, PLAC1, PLBD1, PLBD2, PLEK, PLGLB1, PLIN2, PLOD1, PLP1, PLSCR1, PLSCR2, PLSCR4, PLTP, PLXNB1, PLXNC1, PMCH, PNCK, PNLIPRP3, PNOC, PODN, PODNL1, POGLUT1, POMC, POSTN, POTEI, PPBP, PPIL2, PPIL4, PPIL6, PPT1, PPWD1, PPY, PRADC1, PRAP1, PRB2, PRB3, PRB4, PRDX4, PRELP, PRG2, PRG4, PRH1, PRH2, PRIMA1, PRKACG, PRKCSH, PRL, PRLH, PRLHR, PRNP, PROC, PROCR, PROK1, PROK2, PROKR2, PROM1, PROS1, PROZ, PRR29, PRR4, PRRT3, PRSS12, PRSS22, PRSS27, PRSS33, PRSS36, PRSS53, PRSS54, PRSS8, PRTN3, PSAP, PSG1, PSG2, PSKH1, PSKH2, PSMA1, PSMA2, PSMA3, PSMA4, PSMA5, PSMA6, PSMA7, PSMA8, PSMB10, PSMB3, PSMB4, PSMB6, PSMB7, PSMB9, PSPN, PTGDS, PTGFRN, PTH, PTH2, PTK7, PTN, PTPRG, PTPRJ, PTPRN, PTPRZ1, PTX3, PVR, PXDN, PXDNL, PYY, PZP, QRFP, QRFPR, QSOX1, QSOX2, RAB35, RAET1G, RAMP2, RAMP3, RBMX, RBP3, REG1A, REG1B, REG3A, REG3G, REG4, RELN, RELT, RESP18, RETN, RETNLB, REV3L, RGR, RHAG, RHCE, RHO, RIPK3, RLN1, RLN2, RLN3, RNASE1, RNASE10, RNASE13, RNASE2, RNASE3, RNASE4, RNASE6, RNASE7, RNASE8, RNASE9, RNASET2, RNLS, ROR1, ROR2, RORA, RORB, RPN1, RPN2, RPS6KL1, RPTN, RRH, RRM2B, RS1, RSPO1, RSPO2, RSPO3, RSPO4, RTN3, RTN4R, RTN4RL1, RXFP2, RXFP3, RXFP4, RYK, S100A12, S100A13, S100A7, S100A8, S100A9, SAA1, SAA2, SAA4, SAMD1, SARAF, SBK2, SBSN, SCG2, SCG3, SCG5, SCGB1A1, SCGB1C1, SCGB1D1, SCGB1D2, SCGB1D4, SCGB2A1, SCGB3A1, SCGB3A2, SCGN, SCN1B, SCN2B, SCN3B, SCNN1D, SCPEP1, SCRG1, SCT, SCUBE1, SCUBE2, SCUBE3, SCYL2, SDC2, SDC4, SDF2, SDR42E1, SDR42E2, SECTM1, SELENOP, SELENOS, SELPLG, SEMA3A, SEMA3C, SEMA3D, SEMA3E, SEMA3F, SEMA3G, SEMA4B, SEMA4D, SEMA6B, SEMA7A, SEMG1, SEMG2, SERPINA1, SERPINA10, SERPINA11, SERPINA12, SERPINA3, SERPINA4, SERPINA5, SERPINA6, SERPINA9, SERPINB1, SERPINB10, SERPINB11, SERPINB12, SERPINB13, SERPINB2, SERPINB3, SERPINB4, SERPINB5, SERPINB6, SERPINB7, SERPINB8, SERPINB9, SERPIND1, SERPINE2, SERPINE3, SERPINF1, SERPINF2, SERPING1, SERPINI1, SERPINI2, SEZ6L2, SFN, SFRP2, SFRP4, SFRP5, SFTA2, SFTPA1, SFTPA2, SFTPB, SFTPC, SFTPD, SGSH, SHISA2, SIAE, SIDT2, SIGLEC1, SIGLEC10, SIGLEC11, SIGLEC12, SIGLEC7, SIGLEC8, SIRPA, SIRPB1, SIRPG, SLAMF1, SLAMF6, SLAMF8, SLC12A4, SLC12A6, SLC12A7, SLC12A9, SLC22A24, SLC22A25, SLC22A31, SLC24A1, SLC29A3, SLC39A5, SLC39A6, SLC3A2, SLC41A2, SLC44A1, SLC4A1, SLC4A3, SLC6A12, SLC6A14, SLC6A15, SLC6A16, SLC6A17, SLC6A18, SLC6A19, SLC6A20, SLC6A7, SLIT1, SLIT2, SLIT3, SLITRK4, SLPI, SLURP1, SMC3, SMOC1, SMOC2, SMPD1, SMPDL3A, SMPDL3B, SMR3A, SMR3B, SNAP29, SOSTDC1, SPACA3, SPACA5, SPACA5B, SPAG11A, SPAG11B, SPAM1, SPARC, SPARCL1, SPEG, SPINK1, SPINK2, SPINK4, SPINK5, SPINK6, SPINK9, SPINT1, SPINT2, SPINT3, SPINT4, SPN, SPOCK1, SPOCK2, SPOCK3, SPON2, SPP2, SPX, SRGN, SRPX2, SSR1, SSR2, ST3GAL1, ST3GAL2, ST3GAL3, ST3GAL4, ST6GAL1, STATH, STC1, STIM2, STK40, STKLD1, STX1A, STYK1, SUMF1, SVOP, SVOPL, SYCN, SYT15, TAAR2, TAAR5, TAAR6, TAAR8, TAAR9, TAC1, TAC3, TAC4, TAFA1, TAFA3, TAFA4, TAFA5, TAPBPL, TAS1R1, TAS1R2, TAS1R3, TAS2R16, TCN1, TCN2, TECTA, TECTB, TENM1, TEX101, TEX14, TF, TFF1, TFF2, TFF3, TFPI, TFPI2, TG, TGFBI, TGFBR3, THBD, THBS1, THBS2, THBS3, THBS4, THNSL2, THSD1, THSD4, THY1, TIMP1, TIMP2, TIMP3, TIMP4, TINAG, TINAGL1, TLL1, TLL2, TLN1, TLR1, TLR10, TLR2, TLR3, TLR5, TLR6, TM2D1, TM4SF1, TMED1, TMED10, TMED9, TMEFF2, TMEM123, TMEM25, TMEM9B, TMIGD2, TMPRSS11E, TMPRSS2, TMSB4X, TNFAIP2, TNFAIP6, TNFRSF10C, TNFRSF10D, TNFRSF11A, TNFRSF11B, TNFRSF13B, TNFRSF14, TNFRSF17, TNFRSF19, TNFRSF1B, TNFRSF21, TNFRSF25, TNFRSF6B, TNFSF13, TNFSF15, TNFSF8, TNN, TNR, TNXB, TOR2A, TPCN1, TPCN2, TPP1, TPSD1, TPT1, TREM1, TRH, TRIB3, TRIO, TRPC1, TRPC3, TRPC4, TRPC5, TRPC6, TRPC7, TRPM1, TRPM2, TRPM3, TRPM4, TRPM5, TRPM7, TRPV5, TRPV6, TSHB, TSPAN7, TSPEAR, TSSK3, TSSK4, TSSK6, TTBK1, TTBK2, TTN, TUB, TUBA1A, TUBA1B, TUBA1C, TUBA3C, TUBA3D, TUBA3E, TUBA4A, TUBA8, TUBAL3, TUBD1, TUBE1, TUBG1, TUBG2, TUFT1, TULP1, TULP2, TULP3, TWSG1, TXNDC12, UCMA, UCN, UCN2, UCN3, UGGT1, UHMK1, ULBP1, ULBP2, ULK4, UMOD, UPK3A, UQCC3, USH2A, UTP11, UTS2B, VAMP7, VAMP8, VASH1, VASN, VCAN, VCL, VEGFC, VEGFD, VGF, VIP, VIT, VKORC1L1, VMO1, VN1R1, VN1R2, VPREB1, VRK1, VSIG2, VSIG4, VSIR, VSTM1, VWA1, VWA2, VWC2, WDR1, WFDC2, WFIKKN1, WFIKKN2, WIF1, WNK1, WNK2, WNK4, WNT1, WNT10A, WNT10B, WNT11, WNT16, WNT2, WNT2B, WNT3A, WNT4, WNT5A, WNT5B, WNT6, WNT7A, WNT7B, WNT8A, WNT8B, WNT9A, WNT9B, XCL1, XCL2, XCR1, XYLT1, YBX1, ZACN, ZG16, ZP1, ZP2, ZP3, ZP4
Column: 12672_2025_2968_MOESM4_ESM.xlsx-Sheet1-Tier3

Paper: PMC12176702 (part 2 of 2)
